Paper: PMC9163035
Source: Rummagene, which extracts columns of genes from supplementary tables. Genes are given as human symbols even where the study used another organism, and not in the table's order.

Column: 41467_2022_30775_MOESM8_ESM.xlsx-Supplementary_Data_2-Name
Caption: unique DNA methylation features, such as global hypomethylation and placenta-specific germline differentially methylated regions (gDMRs)6,31,3**2**  Supplementary Data 2
Genes (39): PEG10 HECW1 MEST HTR5A ZFAT MCTS2 PCK2 JMJD1C L3MBTL1 VSTM5 GLIS3 IGF1R MCCC1 N4BP2L1 BLCAP TRAPPC9 SNU13 PEG3 AGBL3 PDE4D FAM50B SNURF ST8SIA1 DNMT1 ACCS GRB10 NAP1L5 ZNF396 INPP5F RGMA RB1 CMTM3 DIRAS3 ZNF597 LIN28B PLAGL1 SLC4A7 KLHDC10 VWA2
